Paper: PMC12660928
Gene lists read by software from the paper's tables and supplementary files (Rummagene). Names were converted to human gene symbols, whatever the organism studied; row order is not kept.

Column: 42003_2025_9172_MOESM3_ESM.xlsx-Fig_1f_g-Raw_data
Genes (8): C12orf57, C2, C3, C4A, C5, C6, C7, C9
